Paper: PMC12565139
Gene lists read by software from the paper's tables and supplementary files (Rummagene). Names were converted to human gene symbols, whatever the organism studied; row order is not kept.

Column: life-15-01496.nxml-Table_2-Gene
Genes (7): IL18, IFIT3, IRF3, GAPDH, IL21R, FCER1A, BTLA
